Paper: PMC5791163
Source: Rummagene, which extracts columns of genes from supplementary tables. Genes are given as human symbols even where the study used another organism, and not in the table's order.

Column: fphar-09-00027.nxml--Gene
Caption: Table **3**  Transporter-targeted nanoparticles to enhance blood–brain barrier permeation and increase glioma targeting for optimal anti-glioma therapySLC2A1SLC5A7SLC7A5SLC22A5SLC23A2
Genes (5): SLC22A5 SLC23A2 SLC2A1 SLC5A7 SLC7A5
